Paper: PMC6472794
Source: Rummagene, which extracts columns of genes from supplementary tables. Genes are given as human symbols even where the study used another organism, and not in the table's order.

Column: pone.0215565.s012.csv--Symbol; pone.0215565.s015.xlsx-Secreted_Bleomycin-symbol
Caption: initial features and the intersection of secreted and differentially-expressed genes (Msecreted⋂bleomycin, 210 initial features) (S1–**S3**)  Gene features selected by elastic nets defining the IPF gene signature when secreted and differentially-expressed genes from the bleomycin model are included in Msecreted⋂bleomycin.The coefficients are extracted from Msecreted⋂bleomycin.(CSV)  Click here for additional data file
Genes (29): APOBR, COL1A2, CCL13, CPA3, LAMC1, COL3A1, S100A8, LTBP2, SERPING1, IL33, COL18A1, FAM3B, NPFF, LRRC17, FRZB, CPQ, CHIT1, GREM2, MGP, VEGFD, APOD, PAMR1, LUM, XCL1, LCN2, CCL24, IL13RA2, TST, SFRP2

Column: pone.0215565.s010.csv--Symbol
Caption: initial features and the intersection of secreted and differentially-expressed genes (Msecreted⋂bleomycin, 210 initial features) (**S1**)  Gene features selected by elastic nets defining the IPF gene signature when only secreted genes are included in Msecreted.The coefficients are extracted from Msecreted.(CSV)  Click here for additional data file
Genes (29): GDF10, IGFBP2, PSMC5, LRRN1, LRP8, STC1, SCGB1A1, SEMA4C, SPOCK1, HBB, NPFF, COMP, S100A8, ENO2, HYAL1, LAMC1, SFRP2, CXCL5, APOD, CHIA, LTBP1, SEMA3C, SVEP1, NENF, CCL13, GPX3, RS1, H2BC21, ECM2

Column: pone.0215565.s011.csv--Symbol
Caption: Gene features selected by elastic nets defining the IPF gene signature when only differentially-expressed genes from the bleomycin model are included in Mbleomycin.The coefficients are extracted from Mbleomycin.(CSV)  Click here for additional data file
Genes (30): CD177, IL1R2, MYH1, S100A8, NREP, LAMC1, PRSS12, TSPAN2, SLCO4A1, APOD, SFRP2, SLITRK6, SRPX2, PAMR1, GALNT18, CYP3A7, EGR2, CFLAR, IDI1, ASPN, TST, HTATIP2, BCL2L2, RFLNB, NPR3, TP53INP1, HMCN1, CLCN6, MMP7, CDC42EP2

Column: pone.0215565.s015.xlsx-All_genes-symbol
Caption: of selected features (genes). For completeness, we computed the inclusion frequencies for each feature (**S1 Supporting**)  For each model, we report inclusion frequencies of each gene feature using the method of Meinshausen & Bühlmann [33].(XLSX)  Click here for additional data file
Genes (15): LSS, GPX3, MGAM, MMP7, SFRP2, MCCC1, P2RY1, CBS, TACC2, GALNT18, CHRM3, ZMAT3, SUN2, ASPN, GALNT13

Column: pone.0215565.s015.xlsx-Secreted-symbol
Genes (30): APOD, NPFF, GDF10, IGFBP2, HYAL1, HBD, SEMA4C, STC1, HBB, ENO2, SPOCK1, LAMC1, GPX3, LTBP1, RS1, CXCL5, CHIA, H2BC21, SFRP2, SVEP1, PSMC5, S100A8, LRP8, SCGB1A1, LRRN1, NENF, CCL13, SEMA3C, ECM2, COMP

Column: pone.0215565.s015.xlsx-Bleomycin-symbol
Genes (29): BCL2L2, APOD, TSPAN2, IDI1, CD177, TST, GALNT18, MMP7, SRPX2, MYH1, HMCN1, CLCN6, CFLAR, TP53INP1, SFRP2, NREP, LAMC1, ASPN, PAMR1, PRSS12, HTATIP2, S100A8, EGR2, IL1R2, CDC42EP2, SLCO4A1, RFLNB, NPR3, SLITRK6
